Paper: PMC6770037
Gene lists read by software from the paper's tables and supplementary files (Rummagene). Names were converted to human gene symbols, whatever the organism studied; row order is not kept.

Column: nutrients-11-02138.nxml--Gene
Caption: cycle threshold method using GAPDH as a housekeeping gene. Primer sequences are listed in **Table 1**  Primer listGAPDHVDRCYP27B1CYP24A1CathelicidiniNOSFibronectinE-cadherinMMP-9
Genes (5): CYP24A1 CYP27B1 GAPDH MMP9 VDR
